Paper: PMC11785960
Source: Rummagene, which extracts columns of genes from supplementary tables. Genes are given as human symbols even where the study used another organism, and not in the table's order.

Column: 41398_2025_3261_MOESM1_ESM.xlsx-Table_S6-Unnamed_2
Genes (906): AKNAD1, PADI2, GLUL, TP53I3, FOXO6, PDE4A, UNC13A, SIGLEC5, SULT1C3, HEATR9, KNG1, EHBP1L1, ASPN, PREX1, LPCAT1, NOP56, PAIP2B, SLC13A4, SLC32A1, METAP1D, FAT2, LHFPL1, ARHGAP4, AJAP1, APOD, TRIM38, SLC60A1, PMP2, IL15RA, THSD7A, PDE6A, ATP8B4, FANCI, PALLD, RGS2, CD300LF, NR4A3, ISG15, PRSS54, ACSS3, TGIF2, GRIN2D, SLC47A2, NLRC5, SST, KIF4A, PIN1, TM7SF2, CD4, STARD8, TMSB10, GRIK2, SLC23A1, RHAG, ZFP36L1, SYCP2, WDR64, INSYN2A, CHST9, TMEM268, IGSF9B, MOB2, TCN1, OAS1, TOM1L1, CACNA1H, HTR2B, HACD4, LRRN2, OAS3, TMPRSS7, MEP1B, ATP10B, TRIM21, PROX2, CASQ1, CNMD, SNX22, TAFA4, EPSTI1, ADGRG2, KNTC1, IQSEC3, ITGA8, FMNL1, GRM8, VAV1, OPLAH, SPRY4, IL18, MS4A13, ROBO1, POU2F3, PSMB8, NFIX, LRP1B, TTN, KCND2, IL4, MT1E, SLC39A6, SLCO2A1, PKD1, DNAJB7, SCIMP, SOX10, NEXN, ALDOB, HELZ2, GPRC5A, CDH10, NFIC, MS4A18, TIMP3, SH3BP2, CMKLR1, XAF1, ISM1, ARRB1, WDR81, DYRK4, OVOL3, TLN1, ABRA, SPINK7, TMEFF2, SH2D4A, SPRED2, AXL, HNRNPL, ADAM7, STAT6, SPARCL1, SPI1, TMEM132C, CNTNAP4, FAM151A, TNFSF18, PRKCD, FAM229B, PGK2, ACMSD, EFEMP1, FMO3, KDM4B, PITRM1, EVI2B, UBE2QL1, CUEDC1, SLC45A4, GRIN2C, AGT, UBE3A, ITGA2, CD44, POLQ, FABP3, LPAR5, RSPH4A, FNDC9, DTX3L, TM6SF1, TDRP, FAP, JAM2, BNC2, MS4A6E, ETV5, CYYR1, SULT1C2, SLFN13, PLG, TMEM208, CCDC81, MPZL2, EYS, PTPRC, SDC3, HSPA5, NPAS3, TMTC1, BCL2L14, TNFRSF11B, PRSS51, NDUFB9, ABCB1, MORN5, DCD, MRC2, PCED1B, LTB, RARRES1, SLC25A3, CASP5, KLHL14, ST8SIA4, ANO4, RAB39A, UBE2L6, EDDM13, SH2B3, RAB3IL1, MICALL2, SAT1, ERLEC1, PLEK2, ARAP1, ZFHX2, STAT2, ETFBKMT, AVIL, CD53, RELN, CD74, GAL3ST4, FER1L6, ZBP1, LRP2BP, NIF3L1, PRCP, GIMAP8, LOXHD1, COL27A1, CCL13, STUM, NAGK, GBP3, PSRC1, CHST15, RHPN1, FSD2, RTN4R, PATL2, DBP, ADA, IL1RAPL2, STAT5A, PP2D1, PSMD12, TFEB, GAPDHS, ROR2, DTL, CHST8, FXYD1, MVP, RSPO2, WNT2B, CDH7, ASTE1, EPHB4, KNL1, TOP2A, IFI27, CASKIN1, GNA15, CXXC5, BST2, PLAC8, SLC9A4, NCAPD3, RPS6KA1, ZFHX3, TMCC3, FGF1, ADGRE2, PTGDS, CFAP299, KIF26B, ACSM4, WIF1, FREM1, PNLIPRP3, GARIN6, ST6GALNAC1, ABCG5, PRSS48, PSMB4, CALB2, IFI6, HSPH1, SHOC1, PDZK1IP1, NTNG2, AGAP2, ARHGEF17, MIB2, PIK3R3, SLC3A1, INPP5D, LPL, KIF20A, ADAMTS9, IGFBP5, SLC1A3, HS3ST5, NPNT, PKN1, SKI, PSMB9, ELFN2, UBA7, KLF6, TMC2, DTX2, OASL, PLOD2, NAB2, ANGPTL3, CD81, CENPE, LPAR1, IFIT1, SLC5A4, TAF1D, RGS21, RAD51B, PXDC1, GRIK1, PREX2, TGFB1, LRRC19, RASA3, SLC6A6, RND3, FGD2, PKIA, MYH1, ZPBP, ELF4, ADARB2, SLC24A5, IFI35, MYH13, PATE4, ZC2HC1C, PAPPA, LUZP2, MAST3, DYRK2, GRIN3A, NFIB, DEFB135, KLHL2, PPP2R3A, OGN, TRAF3IP3, TLE4, SMC1B, RAD54L, HUNK, GAB3, IRF5, BUB1, RGS19, PLPPR5, ZC3HAV1, CCL28, GTSE1, FLT1, KCNQ1, TEX48, FAM111A, PFKFB3, ADCY7, PLA2G4C, HAPLN2, CHRNG, NEUROD6, LSR, AGR2, EGF, FOS, SH3RF3, NOTUM, ATP5PO, GRM3, SGO2, TGFBR1, NAIP, TIMP4, CST3, CD63, SYNPR, CLEC6A, CRYBG1, LCP2, MELK, ITM2C, ITGAM, PKD2L2, LAMC2, GPAT2, SGCG, LAPTM5, S100A1, ARHGAP15, CDCA2, P2RY12, MYO1F, CBLIF, IFIT2, TTLL9, ADAMTS6, KCNV2, IRF9, SATL1, SGCZ, RANBP3L, UPP2, RNF32, NPAT, YJEFN3, SEL1L2, CASTOR2, TLE3, TMEM82, FES, CHDH, PGLYRP1, PARP15, RHBDL2, NKPD1, ARHGEF40, MYCBP, TNFRSF1B, LAP3, FAM227B, SLC22A17, PRKCQ, SLFN5, RORB, MIS18BP1, APOE, ABI3, TRIM25, WARS2, ZSCAN29, AMER2, CECR2, ZNF420, CPVL, POLE, DPP4, CR1, GRM4, TMEM59L, NFE2L3, PDZD9, ADGRV1, MTCP1, CNTLN, RARRES2, TNFRSF21, PDIA2, EPHA3, PIK3AP1, MKI67, MT1X, BTN2A2, SLC24A4, GSDME, RASSF5, PRKCG, DUSP1, COX4I1, ANGPT1, HERC5, PARP12, GMIP, PMEPA1, E2F5, C17orf78, TAPBP, LRTM1, CTBS, ERBB4, HERC6, LMO3, NUDT12, KCNT2, KLHL28, PER3, IFI44L, SHISA6, SBK1, MPPED2, HGF, VWDE, AQP4, S100B, SLC67A1, MEOX2, GATA4, B2M, GPM6A, ASB14, IRF2, MOB3C, SPESP1, COL4A3, TESC, ERICH1, ATP13A5, BCL2L2-PABPN1, PDZK1, ADGRL3, RSAD2, FKBP2, PSME2, LRRTM3, APOL2, H2AC6, RGS18, GSE1, LRRC17, TEX47, BOC, HPGDS, ANGPT2, PLXNB2, HOOK1, SLC6A17, CLU, RASA1, COL21A1, NXPH1, PNISR, RFX4, C1QTNF4, SH2B2, CHRNE, GSAP, TMEM144, SLC26A3, PRKD2, TRPC5OS, BTG2, TRAF3IP2, MLC1, PLD5, SLC9A2, ALDH1B1, FBN2, CYP2J2, NCOR2, AAMDC, PLP1, HAT1, NPSR1, WAS, RABAC1, GPX2, GPR87, GHRL, SPACA1, RBMS3, ATP1A2, ACTC1, CFLAR, ELSPBP1, LY86, PHYHIP, FMO5, FAM149B1, TOX3, PLEK, MCMDC2, APOL6, TRMT112, ELOA, CXCL14, SLC25A18, OLFM2, VSTM2B, ULBP3, NRP1, SNTG2, PRKD3, PLD2, KLHL10, SIGLEC6, DEGS2, SUSD6, ZMAT4, ARHGAP27, CFD, NADK, ALX4, MS4A1, S100A16, PPP1R12C, IKBKB, ACTA2, FRMD6, IKBKE, PALD1, C1QL2, JUN, GFRA2, PBX3, RXFP2, GNPDA2, JPH3, XKR7, AARS1, AHDC1, ANKRD33B, LGALS3BP, DUSP19, CLVS2, SCGN, SLC35F4, SCG3, BEGAIN, RASGRP3, INPP4B, SCG2, VWF, HNRNPH3, TRIM8, CST6, GCFC2, SLC51A, LMOD3, GRAMD2A, MS4A8, IRF7, PMEL, MROH9, CNR1, CALY, NXPH2, RYR1, PCSK1N, EFEMP2, HMOX1, LMOD2, SNCB, MS4A15, STK32C, TRIM5, KCNC2, DRC11L, NCAN, GRIP1, CYP3A7, CCDC60, HSD11B1, SAMSN1, BMP6, PICK1, RIGI, ZNF385D, XIRP2, MSTO1, RNF19B, PIP5K1C, GULP1, IFIT3, B3GNT5, ITGB5, NKAIN3, GPR37L1, CIMAP1B, FOSB, SERPINF1, PTPN22, MS4A5, IGSF10, ITPK1, JAK2, ABTB3, AGMO, ITGBL1, SLC9A9, SDF2L1, FBXL16, TMEM106A, ADCY8, NOVA1, TRIOBP, GPC5, MUC15, CCDC172, MX2, GPR63, FAM184B, ZNF331, RFLNA, CIART, PLXNB1, IGSF6, TUBB6, CASP10, OAS2, PGGHG, PML, ZDBF2, RXRA, ERAP2, VWC2, CXCL17, ZNFX1, MAN1A1, NINJ1, ZFYVE28, PRG4, TRIM14, RPL28, BAIAP2, MMD2, ITGAL, TAS1R1, NCF2, PSMD10, SLC30A7, CR1L, CASD1, CAMKK1, PPARGC1A, TOX, CLDN20, RGS1, ALDH1A1, FGF10, VIL1, SYNE2, GSDMD, RIT2, MUSK, TRIM22, RALYL, CLEC20A, SCUBE3, PIGH, GRHL2, NHS, SLC4A9, SCN9A, ARHGAP31, UNC93B1, CCBE1, GATAD2A, CMPK2, VIP, PDE6C, PAX2, TCIRG1, CHST1, POLD4, ZNF518A, TM4SF20, GFRA1, SAMD9L, TEX14, PDGFRA, RHOBTB3, RMDN1, ETV4, CGAS, DDX60L, PLCH1, CA3, CCL5, PURA, EIF2AK2, BLNK, CDH9, BCR, FBXO39, CP, GIGYF1, AGRN, MAMDC2, RASGRP1, ADAMTSL1, CCDC38, ARHGAP11A, SCRG1, APOC1, MCM10, RGS13, ADAP2, BTN3A3, GPR183, ELAVL3, NDRG2, ITM2B, MID1, TNFSF13B, CREB5, CABP4, TUBA1A, TSC2, NMI, NUP210L, PROZ, DOCK2, SPATA9, RNF213, COL15A1, RTN4RL2, ZFPM2, TRPC7, SIGLEC1, NELL1, IGF2BP2, NIPAL1, CFAP91, OVCH2, TRPC4, FBLIM1, ALOX12, MKRN2OS, SLC16A4, COX8A, CCDC73, STAB1, GAD1, COL8A1, CLDN11, RAB31, AZIN2, FAT4, SLC22A3, FAM107A, SMTN, SLC14A1, SLCO2B1, OCLN, SMLR1, PARP9, MAP3K14, TSSC4, SHISA5, DDX60, SP100, TRIP13, TOLLIP, MDFIC, POU2F2, ANGPTL7, SPINK13, ANGPTL2, PLET1, COXFA4, TOB2, TRIM69, IFI44, CFAP61, RAB27A, SLC1A2, SPINK9, ADIRF, TAC1, DLX1, PER2, MX1, PDE3A, TACC3, THEMIS2, E2F7, AP1B1, BRCA2, WDR49, PLAT, CHEK2, RAB5C, SPOCK3, SAMHD1, PPIC, SERPINE3, NFATC2, FAR2, ADAR, FEZF2, CD160, ELK3, DNAJC19, FILIP1L, ACOX2, GPR171, NT5E, PDC, PARP14, TM4SF4, SMC4, FIGN, SERPING1, DDN, ARHGAP23, DPF1, CTNNA3, HEPACAM, NKD1, SP110, MOV10, STAT1, PLCZ1, FGFR1, RAMP1, DHX58, SP140, C3, ANGPTL1

Column: 41398_2025_3261_MOESM1_ESM.xlsx-Table_S7-Unnamed_2
Genes (322): SULT1C4, ZNF704, ROBO2, RFX4, SLC13A4, SLC26A3, SLCO2A1, LY86, MAMDC2, HS3ST5, ADARB2, SDF2L1, INPP5D, SERPINB9, STAT6, LRTM1, SHOC1, CCL28, TCN1, ANGPT2, RGS21, SULT1C2, NIPAL1, STX1A, GRIK1, SLC25A3, OGFOD1, BMS1, GALNT14, NCAPG, APOE, ATP5PO, CTNNA3, WNT2B, CYP3A7, NCOR2, SLC67A1, PLG, NPAT, FOXO6, SEMA5B, RMDN1, GBP3, PSRC1, ZEB1, FSTL5, LRRC45, HAPLN2, SMLR1, TTN, ZPBP, SST, KNG1, APOC1, VIPR2, GATA4, ALDOB, RASA3, ANGPTL1, SCUBE3, FAM151A, RASGRP3, FNDC9, DUSP19, ACTC1, ZNF385D, ACOX2, PDIA2, CLEC6A, SLC9A2, PKD2L2, PSMD12, CP, INSYN2A, HGF, SMC1B, NPNT, SPATA9, ZNF518A, SLC3A1, CRYBG1, AGRN, MS4A13, MX2, PRKCG, CXCL14, CD53, TM4SF4, ACSS3, GHRL, PGLYRP1, MAST3, EVI2B, RXFP2, ALDH1B1, MS4A6E, CYP2J2, TRAF3IP2, CDH9, PSMD10, HACD4, SLC4A9, EDDM13, SPOCK3, PRKD3, CRACD, ZDBF2, EYS, SLC24A5, LRRC19, MX1, SEL1L2, CHST15, SGCG, TMEM144, BEGAIN, ERBB4, ULBP3, PAIP2B, ACMSD, MDFIC, SLC17A2, SYCP2, RHAG, DNAJB7, SCN9A, MYO5B, TRIM69, RBPMS, CHRNE, GPR183, SNCB, ABRA, WNT5B, AIM2, STK32B, ANGPTL2, PRSS54, EPHA3, ACSM4, ACTA2, WDR64, ADAMTS6, SMIM32, PDC, SPINK7, ADORA2B, DDX60, ELK3, MYCBP, SYT6, PAPPA, AARS1, TMC2, PRSS48, ISM1, FXYD5, FERMT1, NUP210L, RGS13, WDR6, POU2F3, CD81, MTCP1, FUT9, BRINP3, CIITA, FGF1, CHST1, PIK3R3, ATP13A5, AGMO, MEIS3, B3GNT5, AAMDC, PLET1, PATE4, RSPO2, OPN5, BAIAP2, TNFRSF11B, TIAM1, JAM2, VWC2, LRRC17, XAF1, SPINK13, ADA, GPAT2, FOS, FMO5, ALG1, INPPL1, MUC15, PALLD, CLDN11, AFM, SLC39A6, KLHL10, MAML2, GPR171, ABTB3, NAIP, SCRG1, SHC4, DUSP1, ZFHX2, PTPN22, MYH1, IGSF6, INF2, TP53I3, GRAMD2A, RGS1, WAS, HTR2B, TDRD5, CAMKV, CLEC20A, PRSS51, CCDC81, DOCK2, ARHGAP15, ZC2HC1C, MIS18BP1, SLC51A, PLCZ1, RAMP1, NEXN, FAT2, RBMS3, RELN, RSPH4A, SERPINE3, CD44, PNLIPRP3, VSTM2B, TEX48, MAN1A1, NPSR1, GPX2, ELSPBP1, PDGFRA, RANBP3L, FILIP1L, MCMDC2, TRAF3IP3, AIRE, ASTE1, CNMD, C17orf78, RARRES1, GSDME, MPZL2, TAPBPL, FAM227B, GRHL2, MYH13, TIMP3, AIF1, THSD7A, NHS, SLC16A4, ADAMTSL1, MAF, GDNF, NR4A3, HEATR9, CCL5, CYYR1, HSD11B1, ITGBL1, ETV5, MEP1B, FRMPD2, GARIN6, TELO2, PER2, GULP1, ANGPTL3, ETV4, RHBDL2, EPHB4, SPINK9, LHFPL1, RNF32, PARP14, GAD2, COL5A3, TESC, UPP2, SLC47A2, UBE3A, TAFA4, CHDH, PLCB2, ALOX12, ADGRG2, MS4A5, MS4A15, HSPH1, IFI44, SLC45A4, TRPC5OS, MORN5, RGS18, LRP2BP, ASPN, PLEK2, ITGA2, GRM4, FSD2, MAPK11, NXPH1, VIP, AZU1, HPSE2, P2RY12, KLHL28, NCF2, IGSF10, DNAJC19

Column: 41398_2025_3261_MOESM1_ESM.xlsx-Table_S10-Unnamed_2
Genes (1940): GHR, KLHL20, IL32, CAMKK1, IL12B, PTGES2, NPY, OPTN, CREB1, CLPP, ZNF395, HDAC11, COPS7A, PLGRKT, PER1, ZIC3, MAPK15, ICMT, C3, DES, NPAS3, NKAP, JUN, SUZ12, CCL8, PPEF2, AIPL1, SLN, CBX5, COA8, CCL20, VMP1, UCHL1, ATF7, CTBP2, ANGPTL3, DCP1A, LHX2, IL15RA, GPAT3, PAQR3, ZUP1, SIM1, FLT3LG, BRCC3, USP6, GABBR2, UPF2, UFC1, SOCS1, EDA, LRIG3, MGMT, ISG15, THRB, SPRY2, PCDH11Y, SCGB1A1, AJUBA, COPA, KLB, HRH3, DYRK1B, PARD6A, MTDH, KITLG, BCKDK, SMYD3, DLX5, NUCLEOLIN, MAOA, ADCY3, ERN2, MC2R, BCAP31, PECAM1, GFUS, RNF7, MET, CGAS, PTCH1, MAP3K7, TLR9, IL27, PAK1, DDR2, TRAF3IP2, IRS1, TIMP3, CYP4F2, NTRK1, FBXL2, SLC30A1, TRIM13, UXT, HAO1, UBA3, ERBB2, TAB1, LHX4, CP, UBE2L6, MMP12, IAPP, SRPK2, PLAUR, GALR1, NONO, TCF20, PTPN6, MAP3K8, HLA-B, INSR, ABHD5, MGAT1, CTBP1, FRAT2, TNFSF4, DAB2, HRG, REST, GNAI1, CNOT7, ELAVL1, UFL1, UBE2V1, OLR1, IFNA8, PRKAA2, UBC, TRIM29, MAPK10, NPY2R, SLC15A4, SERPINB8, MIB2, TRIM3, NOX1, IL17RB, CREBBP, SOD2, TRG, WNT11, SLC27A5, PIAS2, IFNA10, GPER1, CEBPB, FKBP5, PTF1A, MEF2C, ADRA1B, GAPVD1, HHEX, PCBP2, C1QTNF12, TRIM33, ITGB3, LYL1, CTDSP1, LHX5, SATB2, GNG3, RET, NOS1AP, PTK6, POLDIP3, PAX5, PIK3R5, SCGN, AMOTL1, PRKX, FSHR, CLCF1, ATAD3A, FGF1, MKNK2, NAMPT, CDH5, CNOT6, EFHD2, OASL, PML, VIPR2, PELP1, GATA2, CD70, CPEB1, HES3, FOXF2, HOXB13, CAPN3, ICOS, TGFB2, FOXA2, RGS1, PDIA6, NACC1, LCK, RNF6, GRM5, SMARCB1, GIP, PRKAB1, POLG2, ZMPSTE24, RXFP1, GCGR, SERPINF1, MARCHF2, CCL1, FFAR4, PRKCE, THPO, PELI3, IL21, GRK1, CEACAM1, NR1I2, ECD, C8orf76, ABCC1, PDIA2, LTBR, ATF6, CRY1, PDGFC, GALNT4, NFATC3, ATF4, CLDN1, AKT1, PPP1R13B, HPN, CX3CR1, EAF2, ARHGEF12, TIMD4, OSBPL8, RASA2, ITGA1, ABCA12, LRAT, USP19, GNA15, IL2RA, PDGFRA, STXBP3, ZDHHC7, BAX, DNM1L, PLA2G6, FYN, HAX1, LMX1A, IL2RG, IFT20, PRR7, RCAN1, FEV, FBXL17, RGS2, IFNW1, RECK, IL6, GNG2, NPC2, CASZ1, CASP9, SH3BP5, TMC8, MMP8, GFER, LRP6, YWHAG, ANK2, NLRX1, PMCH, LBP, RGL2, ATOH1, CEBPG, ATP5IF1, UBB, SPRY4, PKIA, FCER1G, DDB1, KLHL21, RPA1, YTHDC1, CHRM1, MBD2, WNT3A, YAF2, EGR3, CELA2A, FGF23, CDC73, PPP1R17, STAT2, HAS1, FANCG, KLRB1, NLRP3, GSTA1, RB1, ABCA1, ERFE, ITPR1, RFX1, LRP8, GPNMB, ADRA2B, RNF125, PLXND1, PITX1, SOD1, CDKN1B, DPYSL2, RBX1, MC1R, LILRB1, AQP11, FRS2, ARID3B, SP1, UBE3C, CRIPTO, ARHGEF2, POU2AF1, SMAD6, TRIM67, RNF4, TAB2, MAVS, NLGN2, PIK3CG, APC, LY6E, SENP3, SEM1, KDR, HES1, SFN, PLG, MKNK1, THRAP3, MBP, HGS, CD38, CBX7, GFRA2, PLCB1, KIF1B, GRAMD4, MAGED1, UBE2I, VASP, INPP5K, DDX54, BICD2, PRMT6, MAP2K5, DLX1, MAPKAPK2, IRF5, NR1I3, CAMK4, FOXO3, SNAPIN, TMEM184A, RUVBL2, POU1F1, PKD2, S1PR3, TRIM24, IFIT2, SPARC, ARF6, UCN, IL31, TOLLIP, CARD16, RASA1, VGF, CDX1, BDNF, IRF1, IL11, JDP2, ESRRB, UBA1, DST, CHRNA9, EXOC5, IRF2BP1, PDPN, MXD1, RNF123, IL18RAP, CHGA, ESRP2, BRINP1, BARX2, MRAP, ETV1, HSPA5, CD2, LRIG1, AURKC, OCLN, PDE4D, FRAT1, MCTS1, NKX3-1, GHRH, NFAT5, PLAU, GRIN1, PRKRA, CNR1, TLN1, PROK1, SCUBE3, PLA2G2A, SELE, ALK, STC1, FFAR3, IGF2, RAB3A, KRAS, TNR, METTL14, CTNND1, FBXL14, INPP5D, DUSP11, PRDM16, MUC1, SIRT6, GCLC, MCF2, NPAS1, TLR8, CLDN7, MYBL2, HIC1, LRRC4, BCL10, ZMAT3, VAV2, MST1, IVNS1ABP, RNF43, SPI1, MYB, ZMIZ2, FER, PRKD2, SLC30A7, BDKRB2, LPL, PIK3AP1, DNMT3B, CCL3, PIK3CB, MECOM, HOXA3, ARSA, GNAI2, SIRT1, CAMK2N2, ARID5B, SGK1, F3, HOXB5, GSTK1, CAPN1, MSRA, LIPE, CUL7, NCF4, GAB3, KL, DTX1, DLX2, DGKE, IL1RN, NMRAL1, IFNA7, PTPN4, GAPDH, STAP2, CCL13, RAP1B, ITGBL1, LGMN, HBEGF, SDF4, MECP2, PRKCG, CSE1L, SRP54, AFAP1, PLAT, SIAH1, MAML1, HOXC6, FANK1, CD209, PPP1R2, NGLY1, GRIN2C, PIKFYVE, KAT2A, ASIP, PFDN5, CNGB3, MFAP5, DTNBP1, VPS26A, MYH11, CRY2, UHRF2, AGAP2, ELMO1, ARHGEF11, S1PR1, ARHGEF17, TANK, RARB, IFNA6, KISS1, ANTXR2, PLA2G1B, CTSK, LY96, MED28, ROCK2, PARP2, IL4, FBXW11, RAB11FIP3, PTPN9, SPRY1, TNFRSF18, SLC29A1, HSPB1, IPMK, DNM2, SORL1, ITGAM, CFLAR, S100A10, NTN4, IGSF11, MIF, ACTB, ASB4, DRD2, TBX19, GSTO1, IKBKG, CD24, PTPN13, CD274, GP9, IKZF1, PMP22, APOD, CARD9, AHNAK, GPSM3, THBS4, TXK, TONSL, MTPN, CD247, SASH1, SF3B3, MSH6, TARDBP, STAR, HTR2A, TEC, FSTL1, SH2B3, HNRNPA1, PTAFR, FBXO42, WWP1, CAMK2D, PBX1, CSF2RB, EMP1, PPP1R1B, HNRNPK, JUNB, IRGM, RPSA, IRF9, RALGPS1, PCLAF, SLC6A4, SGPL1, SAA1, WIPF1, LOX, TREM1, PSMB8, TET2, IFNA21, SPIB, KCND2, BAIAP2, PLCG1, ADGRB1, CLEC12A, TLX1, SLPI, SPIN1, HAS2, DUOX1, UBXN1, ECM1, SIRPA, SOX2, HPSE, FSHB, GFRA1, WWOX, IL10RA, HOXD10, GDF15, MGP, RPS6KA5, PCSK2, COL5A1, RNF41, KLF8, ZFAND5, TFPI, NEURL1, MAP4, GSDMD, NSD2, LAMA4, CSHL1, MYOG, TLR7, RNF5, DACH1, SUMO3, ETV5, PVR, VPS13A, TNF, TSHZ3, NR5A2, CDKN3, NKX2-3, ADAM8, TGFBR1, NME1, SEMA3F, RNF8, HMOX1, SLC2A3, MAP4K1, ZBTB10, DLX6, FKBP1B, FN1, FAM20C, CCL5, ARID5A, ITGA5, G6PD, DNAJC15, RHO, CDC7, L2HGDH, TIMP4, ANXA1, NTS, EPAS1, STING1, SH2B1, IRAK3, ATP6V0C, TRAF3IP3, LAT, MST1R, GPRC5A, JAK1, IRF8, BTC, HOXA9, IFNAR2, AKT2, CCR3, ELOVL3, ADCYAP1, GCSAM, IL2RB, SIVA1, TMOD1, TWIST2, TRIM66, FLT1, MAPK8IP2, PENK, LTB4R2, TRIM21, NMB, DDX25, PSMC5, MAPK12, OPRK1, GRB2, F2, PROC, ADAR, PRKCB, THRSP, GPX8, TCF7, GALP, PHLDA1, ORMDL3, IRAK4, ENG, F8, UNC5A, MAP3K21, RIT1, HACE1, NBN, CREB3L2, EIF4B, AP3M2, STAT6, LEMD3, RBMX, SLC17A7, H1-6, MAP3K1, PPP6C, FAF1, IL24, TLR5, CHRNA1, CXCR3, TGFBR2, ERN1, DCC, EDNRB, DPPA4, USP37, PIK3IP1, IFNA5, RAD51AP1, IFIT1B, ACVR2A, PANX3, PTGER1, GADD45B, ASXL2, IL21R, DDR1, PLCD1, OSM, CHD7, BMPR1B, ORM1, ADRB3, DUSP2, ADAMTS18, SREBF1, KLRC2, SOCS3, WBP2, JUND, AFF1, ACVRL1, MED12, CTSG, INPPL1, MFNG, TG, TESK1, CSNK1E, C5AR1, ANXA4, MDC1, OGA, PKNOX1, CD82, ZC3H12C, GDNF, IBTK, NCOR2, HCAR2, SOX1, IL17RA, GPX1, TNFRSF19, TEAD2, NXF1, PROX1, TRAFD1, HMMR, USP3, EEF1A1, GCK, NCEH1, TOP2B, MYOD1, KDM4C, ELMOD1, KHDRBS1, IL17F, GRK6, PAF1, COMMD3-BMI1, GLP1R, HOXA1, EGFR, HDAC4, CHRNE, LRRK2, PRL, S100B, NOXO1, NOD2, IRX5, NR1H4, FLT4, SIPA1, ETS1, TEK, USP25, NKX2-2, SMARCA1, CAMK2B, POU4F1, SUPT20H, YTHDF2, EDA2R, EIF2S1, CCN6, EIF4EBP2, RUVBL1, DEF6, GLIPR1, MME, PIK3C2A, COPS5, ADIPOR1, ATXN1, LMX1B, PRLH, CCR8, AIP, LPXN, MTA2, ELF1, LMO4, IL34, PDPK1, IKBKE, PRKCQ, IFNA4, FANCA, CBL, SFRP2, RASSF10, RC3H1, WNT8B, WNT4, NHERF2, PPID, PIK3R2, FOXC1, MLST8, TRD, IFT88, UBE2N, PRKAR2A, PRKCSH, LHX3, USP13, SERPINA1, SULF2, CDON, CSDE1, APOA4, RUBCN, GPLD1, STRAP, GMEB1, FMR1, SRPX, TRIM8, PEBP1, IFNL1, ALOX12, RHOD, CTHRC1, PPARG, SAMSN1, LAMC1, AGTRAP, ZC3H12A, YOD1, MBL2, APOC1, CANX, TICAM1, ABL1, RDH8, SERPINA6, SNCG, LAIR1, HSBP1, VDAC1, LPAR1, GIPC1, SELP, LCAT, HAVCR1, PEBP4, MADD, DPPA2, NCOR1, FKBP4, MC4R, PGR, PTBP3, VEGFC, SRRM1, CYP27A1, NRAS, ZNF326, MYCBP2, IGFBP3, ITGB1, IL18R1, CEMIP, ETV4, IFNE, STIM2, RGS3, ID1, SMARCA2, PIGY, CNOT3, IMPDH2, GMNN, HOXD8, IDH3B, RUNX2, BHLHE40, RELA, ACADS, ATP7A, SRF, SPHK1, CETP, ENTPD1, MSI1, ZC3HAV1, UBE2E2, ITGA9, FLT3, LILRB4, B4GALNT1, MS4A1, MAPK1, RUNX1, MAPK13, ELMOD2, AHCYL1, SPINK1, SNCA, HSPB7, CYTH1, RAC3, DLC1, HECW1, DHX9, DGKZ, ADAM9, ARRDC3, LPIN1, PTPRB, CITED2, TLR3, IDH1, CERK, LGALS9, USP29, CYP11A1, NR4A1, PACS2, AXL, ACSL5, SFPQ, DDAH2, RCAN2, CTSL, CREM, ITGB2, SOCS7, IFI16, TAFAZZIN, TRIM38, GZMA, PANX1, COL18A1, UBA6, FLII, TMEM201, CISH, NCR3, MAP3K11, IL10, AFM, AGTR2, SFTPA1, ANO6, NCR1, IL1B, FZD8, GCLM, ARB2A, IGL, LDB1, ETV7, PRKG2, SQSTM1, ASAH1, CYP26A1, RPS6KA4, FCGR2B, SLC39A4, CLEC6A, AIFM1, RASSF1, DHX36, IL13RA1, PRPF4, CLEC4G, CRHR1, GRP, ARHGEF1, RARA, AZIN1, FOXJ1, CCDC88A, OSTN, TRIL, FBXO44, RTKN, RADIL, FAM89B, ABI1, AMBP, MRTFB, CHRNA7, PDC, NLRP11, BRCA1, DNASE2, ARRB1, PRNP, FPR1, RAB27A, FAT1, CDK19, CIITA, TYRO3, RASGRF2, NOD1, ADRA1D, AGRN, ESRP1, RAPGEF4, SPOP, EDEM1, MAPK7, KLK3, NPS, TRAF7, CRYGC, GATA5, TGFB1I1, PLCG2, DYRK3, MYOCD, KDM4A, CLU, MACROH2A1, STXBP1, PTH, PPP2R5C, NCF1, BRD7, GPRASP1, CEBPD, TBX5, BATF2, APIP, CARD11, ASCL1, GAS6, PSEN1, UGT1A1, CD160, ILF3, NEUROD2, CYP19A1, SPINDOC, WWC1, CLEC4D, CUL4A, SMAD7, VIPR1, P2RY14, DNAJB4, RFXAP, DOCK8, HSPD1, SIX3, FANCC, TP53BP1, BMP10, TRAPPC9, ADCY6, EIF4E2, GNAQ, IER3, CFH, FERMT2, FHL3, GPS1, FBXW5, PPARD, STAT3, SCGB3A2, VIP, PDGFB, AREG, KLF7, EGF, CITED1, VWF, GRN, CFTR, NAT2, EMILIN1, PDLIM2, FARP1, UBA7, NFATC4, NRG1, FERMT1, CAMK2A, GHRL, NKX2-5, TMF1, ITGB8, DCLK1, TGFA, DSPP, NOSIP, MAPKAP1, KIF11, MARK2, LPCAT3, KIF5B, PIAS1, LAMA5, HTRA2, PTGS1, ATXN3, TEF, TRIO, MBNL3, EPHB1, SIM2, SRFBP1, MSC, NPNT, TNK1, KAT2B, STK17B, CLN3, BBS2, TSC2, PDK1, ESR2, FOXP1, GLRX, PSMD14, RAX, RAB11FIP1, TRIM14, MUCL1, TP53BP2, SLC2A5, NSD1, HIPK2, FGFR3, PBK, DOCK3, NOXA1, CRBN, IFNA2, FCGR2A, PTH1R, PIP5K1B, NF2, SLC6A8, IRAK1, CD300LF, RTN4R, RAB7B, TENM4, RASGRP4, GNRH1, REG3A, FOXA1, AMOT, PCBP1, TAP1, IL1A, HCK, PRKAA1, TNFSF11, HEY1, TLR10, MCF2L, S100A1, FREM1, F12, COLQ, NEDD4, HERPUD1, TCF4, HMGN1, ECT2, GRB7, PASK, HSF2, HSPG2, PLEKHG6, IL22, SNAI1, MUC16, BTK, TUT1, PROCR, CFI, SIGLEC8, EED, BPI, AVP, HTR7, ATF2, SUCNR1, PCK1, SOCS2, GPR39, MARCKS, MSLN, TRIM72, ZNF217, SERPINC1, RPS6KA2, FZD7, ATF1, NPPC, IFNA17, GSC, CXCL9, RBM3, MMP7, AQP3, MMP2, MPRIP, SMAD3, CYP2B6, BMPR1A, IK, ZNF366, LIMS1, ARNT2, ATP1B1, COL4A1, TBC1D10A, PAPSS2, N4BP1, RAG2, ACKR2, CDH16, EPRS1, UTS2, RIC3, NLRC5, FOXI1, VCAM1, SCARB1, SCNN1G, DNAJB6, NR1H2, MDK, TNFSF10, RING1, THBS1, APOA5, EPOR, GRM4, MYLK3, CAMKK2, ETHE1, IFNLR1, RBPJ, KNG1, IRS2, GAB2, RRAS, CLOCK, SNAP91, CD37, ADAM10, TFAP2A, NOTCH4, SLCO1C1, CACTIN, UCP1, ITGA8, MAG, MEMO1, HMGXB4, ADAM12, TGFB3, TBXA2R, BEX2, TBR1, LAMA2, TMC6, TMBIM6, GPR17, KCP, ASXL1, GCKR, TRAF2, PTGER4, LEP, ADCYAP1R1, PODXL, LGALS8, TAB3, VPS35, LMO2, EBI3, HIF1A, ARFIP1, MEN1, SLC9A3, COL11A1, SMPD2, PHF6, HOXB7, KPNA2, CLDN6, ERF, CYTIP, LAX1, FGFR2, IFNG, IFNL4, RAB5A, IFI6, PLAGL2, RND3, ITPR2, TLX3, DRD5, N4BP2L2, CAB39L, NREP, HSD11B1, AKAP5, SHANK2, TNFAIP3, CMIP, BRMS1, CIC, PAX2, FAP, MAP2K3, GNAS, SP3, ABR, MAP2, DUSP4, CAND1, RANBP9, BAMBI, CXCL8, PRLR, NPAS2, KHDRBS2, TBK1, ADORA2A, OTX2, CD200, TSKU, IL6R, IL12RB1, STAG2, POMGNT1, ANKRD17, ADAMTS13, IL13, PRELID1, SOX11, CNTF, FADD, MASP2, RPS19, MYC, NCAM2, ZBED2, RICTOR, SST, ANGPT2, SMARCA5, SHH, INF2, PLAAT4, SAFB, WNT1, SPINT1, NQO1, PRDM1, FGF18, PTBP1, ZIC2, VCAN, OXT, RNASEH2B, SGPP1, AR, PLIN2, IFNA14, EPS15, NOTCH1, NR1H3, MRTFA, MARCHF7, PPP3R1, UBA5, DAG1, SCNN1B, CGA, MID2, GNA11, PARP9, UCP3, NR5A1, FLOT2, CST2, CDK2AP1, NDP, TCL1A, ZIC5, FOXO1, FOS, PPP2CA, C5, IFNGR2, TRIM50, DAB2IP, HVCN1, XIAP, CHD3, RNASEH1, IKBKB, SRY, USP21, USP18, NTF3, COL4A3, DSC2, ZIC1, VPS28, RACK1, TRIM5, PRKAR1A, CRX, SLC6A2, PLP2, EDN1, FAM120A, ADM2, MMP14, HOXC9, RANBP10, SAMHD1, CAMP, DMPK, RASAL1, LMNA, IGK, CXCL14, ADAM15, CHUK, LBX1, SOX3, DHODH, RBM8A, PRKN, CIP2A, BAK1, DKK4, IL4R, SELENOT, TRIM23, TCIM, IRF3, TREM2, ITPR3, NRN1, LTBP3, LIF, TCF7L2, APBB1, UBQLN1, RNASE2, SNAI2, TRH, TLR1, FSTL3, OPA1, GHRHR, GBP1, GIT2, CALCB, BLOC1S5, IFNK, SEC63, TRAF4, RAD21, BIRC3, PPP4C, PPIG, AGTR1, PLCZ1, NMU, TIMP1, DHX58, PTPRCAP, PTPRR, DET1, ABL2, CST6, GPBP1, CSF2RA, ZAP70, BPIFB1, PPP2R1B, DGKH, EIF2AK1, PCBP3, MAPK8IP1, GAP43, DDIT3, PLK4, PPARGC1A, DMP1, ACVR2B, NUPR1, LY9, FYB1, DIO3, MAPKAPK3, WWTR1, ACOX1, RIPK3, PPP1R9B, IRF4, APP, METAP2, MUC20, USP28, CYP2J2, KCNIP3, P2RX7, FZD9, MAP2K2, ODC1, CXCL1, PDE5A, SIK2, SARM1, SIRT2, GJC1, RGN, CLUH, IGF1, BST1, GFPT1, TCIRG1, TRIM9, SPP1, HTR4, PPIF, HDAC3, LGALS1, CCNK, TREX1, RASGRP1, ITGB4, IFNAR1, HK1, KCNMA1, CXCL12, MEF2A, NFIX, KCNJ6, UBE2T, SDC4, CD276, SIK3, IKZF3, NFATC2, CALML6, SOAT1, UNC93B1, LRBA, ZMIZ1, IFNL2, ACVR1B, HNRNPD, LEF1, PSMD10, TWIST1, HERC5, PRRX1, PIDD1, CST1, E2F3, MAP2K6, KLHL17, FOXA3, MAP3K14, UCN2, IL3, RSPO1, TASL, CXCR2, AATF, IL17RC, STAT5B, FNIP1, CHAT, RABL6, USE1, VANGL1, TERT, AVPR1B, PKNOX2, CD200R1, CDKN2D, TRIM37, PES1, CYP3A4, APOL6, H1-10, RNF216, RAPGEF1, ITK, CD6, RASSF6, ARAP3, CFB, CDKL2, IL17B, NRP2, SERPIND1, FOXQ1, SPRR3, SPINT2, OLIG2, DDX3X, GNB5, USP43, ALOX15, RNASEL, NOC2L, MAP3K12, KLK1, CSF2, BAD, HSF1, ATP1A1, CXCL5, AEBP1, ELANE, SMAD4, ANGPTL4, ARNT, ST6GALNAC1, TRDN, CHRM5, SRGN, POT1, GRIN3A, PLD1, DCN, CST4, PDE2A, SLC6A1, PER2, NKX6-1, P2RY6, NPBWR1, GJA1, IRF7, ACTN2, PIK3CA, PHF21A, SLC35B2, MTNR1B, SGPP2, MOG, SENP2, SEMA7A, TRIM36, EZH2, STK40, KCNK9, CD3D, IL10RB, LHX1, IL1R1, MYDGF, GNRH2, CLEC1B, IFNB1, NHLRC1, TGIF1, MALT1, PARVA, CDCP1, IFNL3, ZBTB16, ZNF622, FZR1, DUSP1, GZMH, CTF1, RIT2, HNF4A, PHF1, PDK4, TFF2, RHEB, MMP9, NFKB2, IARS1, ZNF143, PDE6H, SP110, TLE4, PTPRS, STAT1, PTCRA, CCL21, PIGQ, CNDP2, TLE1, SENP1, FMN1, RELN, ATE1, IFNA16, TRIB2, ELK1, PTK2, TNFRSF10B, TRIM32, PSAP, FABP5, PARP14, ASB7, HSF4, USP22, PFKFB1, RIGI, MSR1, RAPSN, PAX6, MAPK8IP3, PPM1E, CXCL16, MYL11, GALR2, NEK6, MTNR1A, DNAJA4, SCG5, PDCD1, HPGDS, STAT5A, EMX2, BMPER, SOCS6, BTRC, DYRK1A, EPHA8, SRI, ELF3, SOCS5, PTGDR, ISL1, RHOH, NFKBIA, ITIH5, TEAD3, RETN, DIAPH3, EIF2AK2, CASK, SGF29, BMP5, GNAZ, HMGB1, KLF9, SRSF3, EIF4E, TGM2, DRD3, RBP1, HOXC11, PNPT1, UBE2L3, LRPAP1, APOA1, GRM3, PLK2, IGF1R, PURB, HSPE1, PKN3, IGF2BP3, PF4, IFIH1, ZNF598, SAFB2, RAC1, EPGN, SRC, UFD1, SYVN1, HYAL1, ADORA3, TRHR, TSHB, HAVCR2, ARHGEF7, PIM3, ATP1B3, FBN2, MBD3, NCOA2, SYTL4, LAMTOR5, WDFY1, SERPINB3, LIMK1, RLIM, CALR, EFNB2, PPP1CB, CD48, FLI1, NCOA6, COL1A2, VAV3, NEDD9, CR1, TNFRSF13C, SCNN1A, PGK1, HSD11B2, HSPH1, AIRE, ACSL4, IRF2, GAB1, HOXD11, TNFRSF1B, IL12A, CDH17, HEY2, SETDB1, FOXF1, EEA1, NR2C2, DRD1, DOK2, EOMES, ADRB2, FOXO4, RHOA, ESR1, DAB1, CD151, MN1, FLOT1, CDK5RAP3, IKBIP, TNFSF14, STAT4, BACE1, ATM, AGT, AKAP6, LYN, P2RY2, USF1, ULK4, NMNAT1, VAV1

Column: 41398_2025_3261_MOESM1_ESM.xlsx-Table_S15-Unnamed_3
Genes (22): NPNT, LAMB1, CP, THBS2, CALR, LPL, RELN, COL5A3, TGFB1, HGF, SEMA3D, PDGFA, TIMP2, APOE, HRAS, HSPG2, SST, FGF1, BCAN, EFNB3, VCAN, SPP1

Column: 41398_2025_3261_MOESM1_ESM.xlsx-Table_S15-Unnamed_4
Genes (18): NRP1, SDC2, GRIN2D, EPHB4, ITGA8, SSTR2, ITGB4, PDGFRA, COL13A1, ITGA6, SLC40A1, RHBDL2, EPHB3, SDC3, CD44, EGFR, ITGA3, LRP8
